Source: Rummagene, which extracts columns of genes from supplementary tables. Genes are given as human symbols even where the study used another organism, and not in the table's order.

Genes (9): SFTPB, CD226, MMP12, IRAK1, NLRP1, IL1A, CCN2, HGF, IRF5
Column: ccrpm-suppl.1-2015-135.nxml--GENE
Caption: that the TT genotype in SP-B was associated with a lower risk of SSc-ILD (**Table 2**)  Genetic association in SSc-ILD: non-HLA genesCTGFG alleleCD226IRF5NLRP1IRAK1T alleleMMP12IL1Ars2856841 (+4729T/C)rs17561 (+4845G/T)HGFSFTPB

Paper: PMC4791172
